Paper: PMC10327028
Gene lists read by software from the paper's tables and supplementary files (Rummagene). Names were converted to human gene symbols, whatever the organism studied; row order is not kept.

Column: media-1.pdf-0-ASCL1
Caption: published BG ChIP-seq TF datasets (DLX1, DLX2, DLX5, LHX6, NKX2.1, OTX2, and SP9)18–21 (See **Figure S1**)
Genes (10): DLX1, NKX2-1, DLX5, SP9, LHX6, OTX2, ARX, PBX1, GSX2, NR2F1

Column: media-1.pdf-0-LHX6; media-1.pdf-2-LHX6
Caption: published BG ChIP-seq TF datasets (DLX1, DLX2, DLX5, LHX6, NKX2.1, OTX2, and SP9)18–21 (See **Figure S1**)
Genes (9): DLX2, ASCL1, GSX2, SP9, DLX5, DLX1, PBX1, NR2F1, NKX2-1

Column: media-1.pdf-2-ASCL1
Caption: published BG ChIP-seq TF datasets (DLX1, DLX2, DLX5, LHX6, NKX2.1, OTX2, and SP9)18–21 (See **Figure S1**)
Genes (8): GSX2, SP9, ARX, DLX5, DLX1, LHX6, OTX2, NKX2-1

Column: nihpp-2023.06.28.546894v1.pdf-1-Unnamed_14
Genes (9): LHX6, DLX1, NR2F1, DLX2, DLX5, ASCL1, PBX1, GSX2, SP9

Column: nihpp-2023.06.28.546894v1.pdf-8-OTX2
Genes (5): NKX2-1, PBX1, ASCL1, DLX2, DLX1

Column: nihpp-2023.06.28.546894v1.pdf-13-Data_type
Genes (11): NR2F1, ASCL1, NKX2-1, PBX1, SP9, DLX5, LHX6, DLX2, GSX2, OTX2, DLX1
